Gene lists read by software from the paper's tables and supplementary files (Rummagene). Names were converted to human gene symbols, whatever the organism studied; row order is not kept.

Genes (26): AJUBA ANKRD1 BACH1 BRIP1 CARD16 CAV1 CITED2 DDAH1 EGR1 ENO1 EPAS1 GNB1 HIF1A HMOX1 ICAM1 KCNK3 NDNF NDRG1 NFE2L2 PDK1 PTGS2 RBPJ RORA TMBIM6 VEGFA ZFP36L1
Column: cancers-12-01282.nxml--Gene_Name; cancers-12-01282.nxml--ENSEMBL_ID
Caption: and at the same time predicted to be targeted by both miR-128 and miR-155 (**Table 6**)  Twenty-six genes associated to hypoxia and predicted to be targeted by both miR-128 and miR-155ENSG00000129474ENSG00000148677ENSG00000156273ENSG00000136492ENSG00000204397ENSG00000105974ENSG00000164442ENSG00000153904ENSG00000120738ENSG00000074800ENSG00000116016ENSG00000078369ENSG00000100644ENSG00000100292ENSG00000090339ENSG00000171303ENSG00000173376ENSG00000104419ENSG00000116044ENSG00000152256ENSG00000073756ENSG00000168214ENSG00000069667ENSG00000139644ENSG00000112715ENSG00000185650

Paper: PMC7281609
